Paper: PMC12574022
Gene lists read by software from the paper's tables and supplementary files (Rummagene). Names were converted to human gene symbols, whatever the organism studied; row order is not kept.

Column: 12967_2025_7111_MOESM3_ESM.xlsx-new_loci_anno_rep-All_Genes
Genes (59): EEF1AKMT1 PLCG2 CIITA BIRC6 ANKRD12 SH3YL1 TLE3 USP17L22 STAT3 ATM NCOA1 PIK3CG MCM5 CCL28 PTPRJ CD3E SRGAP3 PSMD6 PCCA IL1R1 IRF4 GPR157 UBC POU5F1B NFKB2 TACC3 IFITM3 TNFRSF14 MARCHF1 BCR B4GALT1 RFTN1 RBCK1 MYC LRRFIP1 ZC3H12A EPN1 BHLHE40 PRAG1 RPA3 EXOC3 CEP152 EPN2 CXCL16 PFKP IL2RA ZFP36 TIAM1 CLDN15 MEIS1 PTK2B UFL1 DLG4 EVL SIRPG CYRIA PF4 ZNF732 DOCK8

Column: 12967_2025_7111_MOESM4_ESM.xlsx-snp-RF_gene-All_Genes
Genes (58): PLCG2 SRGAP3 BIRC6 EVL CEP152 GPR157 PRAG1 ANKRD12 EEF1AKMT1 SH3YL1 RBCK1 CYRIA CXCL16 IRF4 UFL1 TIAM1 EXOC3 PTPRJ RPA3 PSMD6 EPN1 PCCA ATM MCM5 EPN2 USP17L22 IFITM3 POU5F1B SIRPG PFKP IL2RA CCL28 DLG4 CLDN15 LRRFIP1 ZNF732 UBC TACC3 ZC3H12A NCOA1 RFTN1 BCR MEIS1 PF4 B4GALT1 ZFP36 TNFRSF14 PTK2B NFKB2 DOCK8 CIITA BHLHE40 TLE3 CD3E MYC IL1R1 PIK3CG STAT3

Column: 12967_2025_7111_MOESM5_ESM.xlsx-causal_gene_protein-Unnamed_0; 12967_2025_7111_MOESM5_ESM.xlsx-causal_gene_protein-probeID
Genes (532): SLC6A3 TYMP ADAM32 PROSER3 GXYLT2 NRG1 JAML CAPZA2 CCM2 MT1G EIF1AX AK2 PCP2 GTF2F1 MPZL3 PDCD6IP TAS2R43 CCDC12 LYNX1 CPE PLTP CAPG CPNE3 PDE1C ZNF597 ARIH2 TMBIM4 TRMT61B POLR3G EVL NME7 GNB3 KCNJ1 LARS1 ZDHHC5 SNX7 FASTKD4 C4BPA THY1 PNLDC1 RSPO4 RTCA REEP5 SERPIND1 ISLR2 GSDME WNT3 PALD1 ATP5IF1 NDUFAF1 RETSAT COMMD7 FAM228A DISP2 TOR3A PRKX ABCA7 NOMO3 C1QTNF4 TMEM63C KIAA1586 PLA2G4C TCEA2 WFDC6 STK24 RPS6KA3 CYP4V2 SNX32 LONP2 PITHD1 CARF NLRP2 DDX60L MNMIP1 TAS2R31 TIMM44 CHCHD5 TMED8 PAAF1 GARIN1A B4GALNT1 BHMT2 RPL28 POLR1F CCAR2 LDAH ING5 SPTY2D1 TPK1 CPLX1 TMED6 TMEM230 TMEM216 HEPHL1 BSPRY GCN1 GOLGA8T PRELID3A ERICH4 AP1AR RND2 MIER1 SECISBP2L VN1R1 TACSTD2 PLPPR5 FAN1 AQP7 ZNF114 TBC1D4 TMEM143 SERHL2 ADAMTS13 PRPF4 CYP4B1 SURF6 LCN15 ZNF414 DMPK EIF4B CLCN4 BGLAP PPP2R3C IZUMO1 NEURL2 MROH6 HOXB2 NFATC3 MCM3AP TPGS1 MED25 CD40 PLEKHA8 DNAJC8 ABCF3 NPNT TRUB1 RCBTB1 AQP3 INTS8 XXYLT1 ZNHIT6 PTER NIPAL2 PROB1 BCKDHA TRMT112 LY75 KCNN3 KLRC1 PEBP4 NOAZFP ORC4 RGN NCKIPSD PRCD DDX59 ENOX1 WAC PLA2G5 PDZD8 COMMD10 SPIN2B WTIP PMM2 ANGEL2 GALNT10 CFAP161 MMP16 WDR73 PRELID1 SGCG USP49 ICAM5 ARFIP1 ACTR5 C1QL3 DNAJC15 MTMR10 C5 PSORS1C2 ARHGDIG ATP6V1B1 LYRM9 AGR3 FAM3D MXD3 METTL4 MRPS7 LIMS2 SCO1 KYAT3 RUFY4 AP3M2 LAMC1 GTF3A PSEN2 DFFA GMPPB RASD2 RAD52 CCDC66 CISD2 STX2 ZNF211 IBA57 GNA12 FIG4 PYCR3 APOBEC3C ZFP57 SENP7 IFT46 P3H3 HLA-DRB5 GRAMD1B SULT1C2 MIF4GD TRPM4 SEC22A F2R PGCKA1 FMO4 CDCA3 GOT2 LRRC27 CLDN18 RETREG1 ORAI2 YBEY EVA1B RNF123 MAN2C1 GTPBP3 ERAP1 NAXE ENDOD1 PRKRIP1 TSKS ZFAND2B MMP24OS B3GAT1 UBA7 CCDC91 CRMP1 WDR36 GGA3 PACSIN2 ATAD3A TONSL CMTM3 AMT CCDC77 FMN2 RNF40 TTC24 GIPC2 GTF2A1L ZNF284 YPEL4 URB1 AOPEP NINJ1 HSD17B13 NBDY MALRD1 TMEM190 HERPUD1 NSUN2 RPS24 RIOK1 CHST7 FAM227B MACROH2A2 DUS2 MUC5B ADGRA3 DNTTIP1 NDUFAF4 TOGARAM2 SYCE3 NTM WDR31 GATM PRMT7 SLC6A1 INTS12 ZNF773 CAMTA2 TAF1A MGME1 WDR6 ZNF675 MPHOSPH6 ESR2 POLR3K LPL HAUS4 PALS2 ELF5 KIR3DL1 ZNF365 FFAR1 CLBA1 CTC1 ZNF347 CHRNB1 TRIP6 POPDC2 STON1-GTF2A1L CPED1 SNTB2 VNN2 WFDC3 SLC25A19 FKBP11 TCF19 CLDN15 MED22 CD22 COLEC10 GPR37 RTP4 DHDDS CPNE8 FAIM2 CASP8 PCM1 TAS2R30 LPXN FAM114A1 TCP11L1 XRCC3 FAM241A POP4 PPM1N TRIT1 SMPD2 ENPP5 GOLGA6L4 RRM1 SPAG7 ATXN10 LIG3 CTSW DGLUCY HAGH FLACC1 CNTLN GULP1 FHIP2B HOXB5 TDRD6 ZNF780A IHO1 C3orf38 ARHGAP33 MYO5A CEP57 ZNF112 SGSM1 ARMC1 FAM110D FXYD5 MAG LYSMD4 FKBP1A CIMAP1B MYOM2 FOXRED2 SLC7A6 AFG2B SMAD9 TCEAL2 SSH2 AXDND1 UBR4 IFITM2 MZT2A TAF1C HBZ TM7SF3 METTL27 GTF2IRD2 PBX3 SIGLEC11 CDC26 ATF1 NBEAL1 PSORS1C1 TPSB2 ACVR2A SLC12A7 PSMB9 P4HTM PLPP7 INSYN2A LIPE GNPAT HRC ODF2L RMI2 DPF2 MAPK8 PDZD7 SYDE2 LPCAT4 DDX6 BCLAF3 F2RL2 CHTF18 BIN1 ABCC3 RPN1 SFTPA2 CHMP6 PCDHA7 RABEP1 SOST C1orf52 SPIN3 STEEP1 NDUFB11 IGSF11 NUP85 ACTMAP FLCN ZNF500 CST7 ZNF160 MTUS1 FADS2 SDK1 EFCAB5 SIRT3 DCBLD1 ZKSCAN2 ZNF566 KLHDC8B CPLANE2 BTN2A2 BTNL8 WDR35 XAB2 NFYA ASB16 SLC35F3 PPDPF SLC25A12 BCL2L13 QRICH1 CYP2S1 TREH GDF5 ZNHIT1 EXT2 SCN2B UQCC1 ASB4 MTCL3 GALNT3 SUMF1 PRR12 KIF1B ARHGEF39 SLC49A3 CADM2 EXOSC5 POLI MED19 NIT2 GLB1L EBPL DCC RNASET2 RGS14 BIN3 NICN1 ARF3 SPINK1 SLC2A11 LY86 RPA1 SLC47A1 SGK2 ERCC1 RGS11 RNASE1 ZBTB32 LGSN FAM20B STK31 LNPK CDK5RAP3 PLD6 IL18 B3GLCT ZNF772 ZNF711 NCF4 SMUG1 UBP1 FKRP ANKRD13B CHRNA5 YBX3 BMPR1A MRS2 TGOLN2 FES LIN7C CEP192 SIRAL2 TAS2R46 BTNL3 SIRT5 BTN3A2 HDAC10 PEPD FBXO27 RTKN2 MICA TTBK2 TRIM4 DNALI1 MTAP PDF NPIPB9 PDK2 CYP2U1 PXYLP1 ALDOB

Column: 12967_2025_7111_MOESM5_ESM.xlsx-causal_gene_protein-Gene
Genes (530): IFITM2 CISD2 PNLDC1 ADAMTS13 BCLAF3 PCP2 LPL SPIN2B CPNE8 RTP4 ING5 TOR3A TCP11L1 ADAM32 LYNX1 ARF3 CCDC91 AK2 GNA12 ZFAND2B BSPRY MMP24OS SDK1 WDR6 HAGH METTL27 ZKSCAN2 TBC1D4 TONSL CRMP1 NUP85 SEC22A POLR3K ZNF772 ENPP5 CYP4V2 KCNJ1 ZNF711 CCDC66 RCBTB1 NDUFAF1 CLDN18 SFTPA2 EIF4B STX2 FXYD5 RASD2 PCM1 PROB1 IL18 RNF123 PRPF4 CPNE3 SYDE2 WNT3 SNX7 TRUB1 CD22 CHTF18 GARIN1A DFFA ZNF347 LDAH FHIP2B DDX60L CEP57 HOXB2 NICN1 TAF1C NAXE PLD6 KLRC1 CPED1 RETREG1 PRR12 SURF6 ABCF3 LONP2 CAPZA2 KIF1B ZDHHC5 ASB16 ORC4 TAS2R31 TACSTD2 DUS2 VN1R1 ICAM5 SPAG7 TAF1A ZNHIT1 WDR36 VNN2 HLA-DRB5 DNTTIP1 TPK1 HRC FOXRED2 IBA57 GTF2A1L ARHGAP33 YPEL4 B3GAT1 MICA TMEM143 HEPHL1 XXYLT1 SLC2A11 ODF2L BHMT2 GRAMD1B IZUMO1 MCM3AP TTC24 GXYLT2 F2R PDK2 BCKDHA LPXN BIN3 C4BPA CHRNB1 SMAD9 FES ABCC3 BTNL8 MROH6 ZNF284 MT1G CD40 MTMR10 TTBK2 RND2 PLPPR5 TRMT61B MYO5A LIMS2 MGME1 SYCE3 LCN15 CPLX1 SGSM1 CARF CCDC12 CPE ZNF414 NOMO3 PSEN2 ZNF597 HBZ GOLGA6L4 NFYA CCAR2 CST7 LIPE METTL4 CCDC77 CYP2U1 SIRT3 BCL2L13 GOT2 INTS8 RTCA ARMC1 ZFP57 QRICH1 ZNF773 MAG TAS2R46 MPHOSPH6 GTF2IRD2 ERCC1 FAM228A PYCR3 BTNL3 RIOK1 COMMD7 CHCHD5 SNTB2 TCEA2 CHRNA5 FAN1 PLA2G5 AXDND1 LGSN SUMF1 PPP2R3C GLB1L CAPG TMEM216 MED25 MAPK8 EIF1AX SNX32 POLR1F RGN CCM2 DDX59 SPINK1 RNASET2 EXOSC5 ALDOB TAS2R30 PDZD8 ELF5 C1orf52 SCN2B APOBEC3C FMN2 SCO1 EFCAB5 PRMT7 PRELID3A MACROH2A2 NTM ORAI2 RPS24 EXT2 C1QTNF4 SLC12A7 HAUS4 PXYLP1 TMBIM4 ACTR5 KIR3DL1 FAM114A1 PCDHA7 SOST PEPD TM7SF3 SECISBP2L TCF19 MED19 HERPUD1 SERHL2 PRKRIP1 NSUN2 PPDPF GGA3 SIRT5 TOGARAM2 SENP7 TRMT112 PTER NIT2 CFAP161 ZNF500 CLCN4 CPLANE2 PLA2G4C POLI GDF5 RNF40 GTF3A RPL28 DISP2 PALD1 COLEC10 CMTM3 ATXN10 TRPM4 NLRP2 AQP7 PROSER3 C5 WDR31 SLC25A12 MRPS7 DNALI1 PDZD7 AQP3 SMPD2 GIPC2 MED22 CTC1 C1QL3 TDRD6 CDK5RAP3 MNMIP1 GALNT3 FAM20B BTN2A2 REEP5 SPTY2D1 SLC25A19 PBX3 PRKX RPS6KA3 LYRM9 UBP1 AMT RGS11 NCKIPSD SLC6A3 KIAA1586 NBEAL1 RGS14 CNTLN TMED8 SGCG MTUS1 NPNT ATP6V1B1 FKBP1A PITHD1 GTF2F1 ZBTB32 C3orf38 FLCN ISLR2 CDCA3 CHMP6 GSDME LPCAT4 CLDN15 PRELID1 SLC49A3 MIER1 BTN3A2 ENDOD1 USP49 URB1 TSKS GNPAT MMP16 TAS2R43 STK31 ZNF780A LIN7C EVL PLPP7 TRIP6 RAD52 COMMD10 TGOLN2 KLHDC8B CLBA1 PACSIN2 RNASE1 AGR3 PLEKHA8 LIG3 SMUG1 STEEP1 DNAJC8 GMPPB RETSAT P4HTM UQCC1 ZNF566 FBXO27 FIG4 UBA7 WDR73 ZNF112 CYP4B1 DGLUCY WFDC6 SLC47A1 FFAR1 ZNF114 TMEM230 CASP8 TCEAL2 TYMP DNAJC15 SIGLEC11 ZNF365 DPF2 ENOX1 FAIM2 BMPR1A TPSB2 TMEM190 CHST7 RPA1 RMI2 DCC ANKRD13B AP1AR IHO1 NIPAL2 PEBP4 LARS1 ATF1 MAN2C1 THY1 PDE1C HDAC10 B4GALNT1 BGLAP NDUFB11 ARIH2 HOXB5 AFG2B CIMAP1B CDC26 F2RL2 BIN1 SGK2 GCN1 TRIT1 ATAD3A ERICH4 DMPK TPGS1 NRG1 FMO4 LYSMD4 WAC DDX6 ARFIP1 RTKN2 ESR2 KCNN3 LAMC1 IFT46 SPIN3 RRM1 ZNHIT6 MALRD1 MPZL3 PGCKA1 FASTKD4 NOAZFP LY86 MYOM2 NEURL2 EBPL YBX3 ARHGDIG YBEY ATP5IF1 PLTP POP4 FADS2 ABCA7 CADM2 NCF4 CTSW DHDDS WFDC3 CEP192 MUC5B XAB2 GNB3 POPDC2 SLC6A1 STK24 AOPEP SULT1C2 ZNF675 PMM2 MIF4GD DCBLD1 INTS12 WDR35 EVA1B FAM110D PSMB9 MTAP RSPO4 FAM241A ACVR2A NFATC3 JAML GPR37 ASB4 NPIPB9 HSD17B13 GTPBP3 P3H3 MXD3 TRIM4 NDUFAF4 PSORS1C1 SSH2 FLACC1 PDF MZT2A TIMM44 GATM LRRC27 NINJ1 RABEP1 SERPIND1 IGSF11 ZNF211 SLC35F3 NME7 PPM1N TMED6 FKRP FAM3D PSORS1C2 RUFY4 TREH XRCC3 GOLGA8T B3GLCT ZNF160 POLR3G CAMTA2 ANGEL2 MRS2 GULP1 ERAP1 STON1-GTF2A1L GALNT10 AP3M2 PAAF1 SIRAL2 LY75 UBR4 FKBP11 KYAT3 FAM227B LNPK ARHGEF39 CYP2S1 SLC7A6 PDCD6IP TMEM63C MTCL3 RPN1 INSYN2A ADGRA3 PRCD ACTMAP WTIP

Column: 12967_2025_7111_MOESM6_ESM.xlsx-Sheet_1-gene
Genes (72): RCOR2 KCNK7 MYBPC1 IL22RA1 NTS ASPHD2 MUC13 GPA33 SYNGR3 GRHL3 SELPLG BDKRB1 TRIM31 CHST4 CCDC154 HEPH LRP4 ANO1 FAM171A2 C4BPB TFF1 STK24 GJB4 TUBB4A DHRS9 ITPKA SEMA7A HNF4A CKM SRPK3 HMCN2 HTR2B IL33R MYEOV TTYH1 ZG16B BACH2 RBP4 CEACAM7 ZNF883 PTPRH KLHDC7B MUC5AC PSCA CBARP CARD9 OLFML2A ENTPD8 PHACTR3 OLFM2 PRRX2 B3GALT5 ZNF229 F5 IL17C MYT1 ARHGEF25 CARD11 CBX2 MYOM1 PLB1 PRSS3 PPT2 DUOX2 TSPAN33 APOBEC3A SERPINB2 SLAMF9 ALDOB AKR7A3 CXCR3 UPK1B
